Source: Rummagene, which extracts columns of genes from supplementary tables. Genes are given as human symbols even where the study used another organism, and not in the table's order.

Genes (5): TLR2 MYC TLR4 CCR9 CCR5
Column: main.nxml--Gene
Caption: internal standard. The specific primers were designed by Perl Primer and are listed in **Table 1**  Specific primers for target genesTLR2TLR4CCR5CCR9c-MycCyclin D1Salmonella pullorumLactobacillus caseiβ-actin

Paper: PMC8261010
